Gene lists read by software from the paper's tables and supplementary files (Rummagene). Names were converted to human gene symbols, whatever the organism studied; row order is not kept.

Genes (5): RUNX3, EBF1, SPI1, STAT3, PBX3
Column: 12967_2022_3286_MOESM1_ESM.docx-3-Gene
Caption: operation at the Tumor Hospital Affiliated to Nantong University & Nantong Tumor Hospital from 20**1**  Additional file 1: Table S1 Clinicopathological characteristics of patients with GC. Table S2 Primer sequences for RT-qPCR. Table S3 Expression of circRNAs in microarray datasets GSE89143 and GSE93541. Table S4 Expression of five candidate genes in GC

Paper: PMC8908664
